Paper: PMC11082268
Gene lists read by software from the paper's tables and supplementary files (Rummagene). Names were converted to human gene symbols, whatever the organism studied; row order is not kept.

Column: fendo-14-1289333.nxml-Table_2-Reported_genes
Genes (7): AMH BMP15 GDF9 MCM8 PSMC3IP SPIDR STAG3

Column: fendo-14-1289333.nxml-Table_3-Gene
Genes (17): ALOX12B CCDC150 CCDC185 FSHR HELQ HROB LARS2 MCM8 MSH4 NLRP11 NR5A1 PSMC3IP SPATA33 SPIDR STAG3 SWI5 SYCE1

Column: fendo-14-1289333.nxml-Table_4-Gene
Genes (8): BMP15 FSHR GDF9 NOBOX PDPK1 POF1B SF1 STAG3

Column: fendo-14-1289333.nxml-Table_5-Gene
Genes (10): ALOX12B FSHR LARS2 MCM8 MSH4 NR5A1 PSMC3IP SPIDR STAG3 SYCE1
